Paper: PMC11972333
Gene lists read by software from the paper's tables and supplementary files (Rummagene). Names were converted to human gene symbols, whatever the organism studied; row order is not kept.

Column: 41598_2025_Article_94691.nxml-Table_2-Gene
Genes (11): SPI1, RLF, SEZ6L, LAMB1, NLRC5, HLA-DRB1, FZD9, KRT14, MICAL2, ANKRD44, PALLD

Column: 41598_2025_Article_94691.nxml-Table_3-Gene
Genes (13): FBN3, TDG, SPDL1, CD109, ITGB4, TTN, CD93, DST, ITPR1, KRT14, ZNF717, AHNAK, DUOX2

Column: 41598_2025_94691_MOESM2_ESM.xlsx-S2-Title
Genes (581): SPATA31F1, TEKT5, ZNG1F, FHAD1, SVEP1, CERK, PCM1, OTOF, KIAA1671, PGLYRP3, FBN3, KLHL28, NEB, GK2, PDCD11, WDCP, TNFRSF13C, ITPR1, TAS1R1, CSMD3, MPHOSPH10, GPR84, DNAH12, HOXD13, CCDC187, GPI, PGM5, EPHA2, VPS13A, CHAC1, PSRC1, P2RX7, CEP250, FLNC, FHIP1B, DHRS9, MYO1A, RGPD4, SPTY2D1, TNS2, ACP6, SEZ6L2, KRT82, ZNF429, OR10H5, FRMPD2, COLGALT2, PLPPR3, SKIC3, RPL22L1, SLC25A13, KDM6B, SNAPC4, GMPPB, TMEM177, CLTCL1, CASKIN2, CTSA, AHNAK, VSTM2L, APPL1, CFTR, FLG, UST, UBA7, PLEC, RYR2, OR4A16, SLIT2, ANKS3, LRGUK, PCDHGA12, FAT1, ARMC8, PLB1, CARD6, MAP3K9, CHST15, VPS39, MYB, CFAP221, TNN, PHF21B, ZNF708, CHD8, OR8B4, SLX4IP, HKDC1, ANO8, STRC, ANKLE1, ANKRD26, UBQLN3, COL6A3, F5, CCDC50, FRMD4B, SHC3, ALX4, ZYG11A, DSC3, THOP1, EPX, EXTL1, ZNF655, FCRL3, SCN7A, IQCN, UNC13A, PALM2AKAP2, RIPOR2, FGFR3, JAGN1, DHDH, ESPN, PDE4DIP, UBAC1, FASN, WIPF3, KRTAP5-9, ASB10, CFAP251, CAND2, ZNF534, ANGPTL5, SEPTIN10, NIBAN1, NXPE1, CHD3, PIP5K1C, SLC9A3, SDK1, PLXNA2, CELSR2, KRTAP5-11, MYLK2, MYO1E, POLE, SPRR2E, DNAAF5, SPATA31A1, OR1S1, CCDC66, MYBBP1A, DNAH1, MEIOC, CACNA1H, COL18A1, PPP2R1A, CCDC87, UCP1, FLNB, C5orf47, AP3B1, RRP9, PDLIM5, KIF26A, TET1, EPS8, GRSF1, TNS1, HRNR, ENTPD7, WDR64, KIF19, TENM3, ZNF610, NAV3, KIF21B, PAPLN, FPGT, COG1, OSBP2, ARMH3, PKD1L2, TNC, ITGA10, LRRN1, PXDNL, OBSL1, SLC24A4, ZSCAN1, IGDCC4, ABL2, LTBP4, IGFN1, PRDM9, CNTNAP3, INAVA, KRT14, CYFIP1, ANKRD24, PITRM1, KCNJ16, PABPC1, PIEZO1, USP35, ATF1, PTPRS, ABCA4, DSP, COL5A1, CRYZL1, LARS1, MEAK7, ADAMTS7, BAIAP3, NID1, ARHGAP22, ATG9B, ZNF844, NETO1, KCNJ14, SLC47A2, C11orf97, NBPF26, PSMD5, S1PR2, CUX2, EPB41, REV3L, LTK, RHPN2, TNK2, ZNF516, EPPK1, DDX19B, ABCD4, ACIN1, ACTR3B, MAP1A, NHSL3, UGGT2, SPTB, ITGB7, TXNDC16, EFCAB5, LAMA5, MEGF9, MAP4K2, SYNE2, DPYD, CILP2, PALLD, IQCE, EPHA5, COL6A5, NDUFAF6, FAM90A1, LOXHD1, BSCL2, ILF3, ZFR2, OR52R1, TIRAP, ABCA7, NEURL4, ZNF717, MYBPC2, LONRF2, MYLK4, GRIN2C, STRN, GPATCH2L, KCNH8, TAS1R2, ARHGAP30, USP21, NTN5, DISP2, CFAP206, TAF5, CD93, WSCD1, DOCK6, GRM6, PDE2A, KANSL3, FZD9, RTTN, KLK14, ATR, C1orf35, LRP1B, ATM, GPR151, DENND3, C1orf167, BCL11A, PFKFB3, NCOA3, MPDU1, DNAH2, CAPN1, STOX1, OR52K1, TTF2, DNAH17, CHRNB4, ATF5, CCNK, DPP6, TMEM132A, GPR162, SFRP5, RGPD3, PLA2G6, MEGF8, CR1, RSF1, EFCAB6, WDR97, OR10D3, CASZ1, DHX34, PKP3, MICAL2, FRAS1, KRT1, CUBN, NDUFB5, PKD1, ANKAR, ANGEL1, RLF, UTP25, ANKRD36C, ZNF740, PIGN, COL14A1, SLC22A9, DUSP6, EHHADH, MAP3K19, TTK, SMPD4, RBL2, PLXNA4, NWD1, LAMA1, PUS7, COL19A1, PTPRQ, TRIM65, ITGB6, SOHLH1, COL6A6, COL11A1, PEX16, ZNF445, STARD9, LAMB1, SLC5A10, PIK3IP1, ADGRG1, LCP2, SYNE1, ALDH4A1, ONECUT3, ATAD3A, ZNF571, MUC17, SNX1, CD58, MYO18B, DMKN, TDRD12, TRIM66, C5orf22, KYAT3, AKNAD1, TGM6, SLC12A4, THAP7, OR8U3, ADGRV1, KIFBP, DST, TDG, SFMBT2, NCKAP5, LRRK1, ME3, KIAA0586, ZFYVE9, OBI1, FOXK2, KCNK1, TNFRSF11B, HELZ2, PCNX2, ESPL1, LIMK2, CLYBL, USP34, ANK2, CHRNA3, LAMB2, SPTA1, ARHGAP10, C1QTNF8, SLC20A2, WDR91, MEX3C, OR8D1, DLGAP5, OBSCN, NEDD9, ZBTB39, GPATCH8, FAT3, IGSF9B, TAF4B, STAB1, SNX29, UNC5CL, AHNAK2, TNRC6A, FIP1L1, ITPRID2, ABCC12, SPEG, LIPN, DNAH9, MAP3K10, CTTNBP2, DLGAP4, FBXW10, AP5Z1, NBPF12, CHD6, CCDC7, MIS18BP1, RNF213, SZT2, FCSK, KLHL2, HMCN2, NEURL1, GJA4, IQCH, DNAAF10, ZNF618, HSPG2, KIAA1614, KRT84, DOP1A, ROBO3, NCOR2, SF3B2, XYLT2, TRAP1, MROH2A, FAM181B, SIPA1L2, ARAP2, ATG2A, ASAH1, OR2W3, TMPRSS9, MRPL27, DOCK8, ZNF558, GLIPR1L2, AGL, ABCD2, SHB, CHD1, BMP8A, ERBIN, ATOSB, IGHMBP2, FOCAD, TIAM1, SNAP23, HNRNPA1L2, UBR4, THBS2, TYRO3, GTF2IRD1, ANKRD44, LRP2, DNAH14, NLRX1, PKHD1L1, ZSWIM2, SEMA3F, RBM23, POM121, MYO7B, JAG1, CCDC170, ASXL3, ANKRD20A1, ARFGEF3, IGSF10, MDN1, DUOX2, ANKRD36, CIT, ZNF827, RUNX1, VWF, MUC16, ZKSCAN1, SPDL1, SHANK1, NUDT9, ITGB4, INSL6, VEGFC, SGSM2, CUX1, SPATA1, ETV7, COL7A1, TRIM64B, NUMA1, TP63, NUP214, NRAP, TRAK1, ADCK1, EP400, URB1, C16orf78, NOS1, PIK3C2A, KCNK4, ZNF493, SRRM2, CATSPER2, HOMER3, RNF103, CC2D1A, MATN2, ACE, SEZ6L, COL15A1, PCDHGA11, RNF123, PTBP3, MCM4, COL5A3, KANK2, LTBP1, SPNS3, MTTP, CD109, DENND1C, TEP1, ATP10B, CELSR3, EIF2AK4, POLQ, CASKIN1, RBM44, DNAH7, SVIL, SBF1, RRBP1, HYDIN, C4orf54, PNLDC1, NKAPL, VPS13D, CDC14B, NUTM2D, SPZ1, OLFML2A, TTN, POTEH, FHOD1, RREB1, TTC38, ZFC3H1, DNMBP, TMEM132C, PHF3, ARID1B, CYP2F1

Column: 41598_2025_94691_MOESM3_ESM.xlsx-S3-Title
Genes (86): FHAD1, NCOA3, GTF2IRD1, CUX2, TGM6, MEAK7, MYO1E, TP63, ZNG1F, ITPR1, SF3B2, CCDC87, GRSF1, ANGEL1, DHDH, PLEC, MYLK2, CAND2, VPS13D, PHF21B, CTSA, DOP1A, CCNK, ADCK1, TAF4B, ZFC3H1, NEB, CD93, THAP7, KRT14, EPS8, FHIP1B, DST, PLB1, TEP1, RRBP1, DUOX2, SYNE1, CCDC66, CFAP251, TTN, DNAH2, AHNAK, KIF26A, FGFR3, PSRC1, KCNJ16, ALDH4A1, CASZ1, INSL6, FBN3, MCM4, ANKAR, TENM3, NRAP, ATM, PALM2AKAP2, FCSK, DSP, TDG, ZNF717, CYFIP1, ARMH3, ITGB4, FLNC, PIGN, MRPL27, SDK1, CD109, KCNJ14, HRNR, NIBAN1, SLC12A4, NUDT9, CACNA1H, TAS1R1, AP3B1, MYLK4, TNK2, KRT82, FBXW10, LTBP1, DNAH1, SPDL1, GPATCH8, NEURL4
